Paper: PMC9461102
Gene lists read by software from the paper's tables and supplementary files (Rummagene). Names were converted to human gene symbols, whatever the organism studied; row order is not kept.

Column: 13059_2022_2755_MOESM9_ESM.xlsx-PAR-CLIP_CombinedData-Unnamed_0; 13059_2022_2755_MOESM3_ESM.xlsx-PAR-CLIP_data-RBP
Caption: and PAR-CLIP datasets are available in Additional file 7: Table S6 and Additional file **9**  Additional file 9: Table S8, which includes data related to Additional file 1: Fig. S6 of this manuscript, namely similarity index, recall, number of KH/RRM domains, number of IDRs, number of LCRs, log2FC eRIC, number of thresholded crosslinks in the ‘protein-coding’ region and mean PEKA score across top 50 k-mers for PAR-CLIP datasets
Genes (57): IGF2BP2, CSTF2, CPSF3, HNRNPD, CPSF6, EIF3A, LIN28A, FBL, TAF15, ELAVL2, SSB, IGF2BP3, FIP1L1, RBM20, AGO3, CAPRIN1, AGO1, TENT4B, FXR2, CPSF2, TIA1, EIF3G, EIF3B, RBM10, EIF3D, QKI, CPSF1, NUDT21, AGO2, EWSR1, NOP56, ELAVL3, RBPMS, CSTF2T, DND1, RTCB, ATXN2, IGF2BP1, PUM2, DICER1, LIN28B, MOV10, ZC3H7B, NONO, CPSF4, ELAVL4, HNRNPC, FUS, ZFP36, ELAVL1, MBNL1, NOP58, UPF1, RC3H1, CPSF7, FXR1, TARDBP

Column: 13059_2022_2755_MOESM10_ESM.xlsx-ProcessedProteinStructuralData-Unnamed_0
Caption: per RBP. Detailed structural information for the analyzed RBPs is available in Additional file **10**  Additional file 10: Table S9, which includes structural data retrieved from Uniprot related to Fig. 6
Genes (271): SF3B4, HNRNPA1L2, SRSF9, HNRNPD, RBM42, FBL, EXOSC5, RBM47, HNRNPF, SDAD1, PCBP4, ZC3H10, RBM3, ZC3H8, SLTM, AQR, AGO3, NOP56, LIN28B, NIP7, FTO, PTBP1, PRR3, PRPF4, NOLC1, TIAL1, SRSF8, DHX30, RBFOX1, RBM10, XPO5, RBM8A, PCBP2, CPSF6, QKI, AKAP1, ZCRB1, GRWD1, RALY, EFTUD2, RBM6, IGF2BP3, ZC3H11A, CPEB2, MTPAP, U2AF1, BCLAF1, HNRNPH2, HNRNPDL, SRSF7, UPF1, UCHL5, SFPQ, SRSF2, DDX3X, PPRC1, AGO4, PABPC1, TP53, ZC3H7B, LARP4, CELF4, SBDS, PUS1, HNRNPA0, ALKBH5, PPIL4, DDX24, DDX55, AATF, CPSF7, RBM28, ENOX1, RBMS2, PTBP3, DND1, HNRNPC, FASTKD4, BOLL, PABPC3, AARS1, FXR2, HNRNPUL1, DICER1, RBM15B, HNRNPA2B1, KHDRBS1, LARP7, SRRM4, MOV10, USP10, ZNF326, TUT1, SRSF10, ZNF800, RBFOX3, SERBP1, UNK, DDX6, DAZ3, DKC1, YWHAG, XRCC6, CPSF3, YBX3, FIP1L1, CELF1, PUF60, RTCB, CPSF4, SNRNP70, RBM4, SF3B1, BUD13, SSB, NOVA1, TRNAU1AP, RO60, SND1, SART3, CAPRIN1, RBM45, HNRNPK, RBM23, MSI1, WDR33, AKAP8L, NCBP3, NIPBL, HLTF, EIF4G2, RBM24, AGO2, ILF2, NOP58, ESRP2, FKBP4, PABPN1L, DAZAP1, HNRNPL, DDX21, TENT4B, SAFB, BCCIP, FXR1, LSM11, ERN1, YBX1, SMNDC1, LIN28A, G3BP1, NKRF, SRSF5, FAM120A, HNRNPLL, CPEB4, XRN2, SAMD4A, CELF5, RBMS3, ILF3, PHF6, PABPC5, DGCR8, ZRANB2, GEMIN5, HNRNPM, MBNL1, APOBEC3C, WDR3, IGF2BP1, ESRP1, RBFOX2, G3BP2, FUBP3, CPSF2, ABCF1, EIF3A, DIS3, ANKHD1, DDX51, RBM25, CNOT4, EIF3B, ZNF622, NUP42, A1CF, IGF2BP2, PPIG, DDX42, SF1, FMR1, TRA2A, RBM15, RBM22, PCBP1, SRSF11, STAU2, SLBP, PABPC4, ATXN2, YBX2, RBM20, MATR3, CDC40, RBPMS, KHSRP, RBM5, UTP18, RPS3, SRSF4, DDX59, NUDT21, SRSF1, RBM4B, CELF6, HNRNPA1, WRN, PUM1, ZC3H14, CPEB1, RBM46, UTP3, FASTKD2, ZNF638, ZFP36, METAP2, HNRNPU, FUS, AGGF1, KHDRBS2, SAFB2, SNRPA, RBM41, TIA1, KHDRBS3, NONO, RC3H1, GPKOW, NPM1, NCBP2, DDX52, EIF3D, EIF3G, NSUN2, TAF15, AGO1, PABPN1, TARDBP, NOL12, SUPV3L1, DROSHA, RPS11, CSTF2, EIF3H, GNL3, SUGP2, GRSF1, EWSR1, SF3A3, FUBP1, WDR43, CSTF2T, SUB1, HNRNPCL1, GTF2F1, POLR2G, U2AF2, PRPF8, RBMS1, PUM2

Column: 13059_2022_2755_MOESM7_ESM.xls-clusteredEclips-Unnamed_9
Caption: heatmap displays all eCLIP datasets, clustered based on their similarity scores and recall into **7**  Additional file 7: Table S6, which includes data related to Fig. 6 of this manuscript, namely similarity index, recall, number of KH/RRM domains, number of IDRs, number of LCRs, log2FC eRIC, number of thresholded crosslinks in the ‘protein-coding’ region and mean PEKA score across top 50 k-mers for eCLIP datasets. (XLS 60 kb)
Genes (150): DDX59, IGF2BP3, CPEB4, U2AF1, ILF3, LIN28B, AATF, GPKOW, FMR1, XRCC6, EIF3H, PTBP1, DDX3X, APOBEC3C, RBM15, U2AF2, GRSF1, AGGF1, SRSF9, SBDS, IGF2BP2, NPM1, NOL12, DDX42, DKC1, HNRNPM, DDX51, GNL3, DDX52, GEMIN5, LSM11, CPSF6, PCBP2, ABCF1, NOLC1, SLBP, UCHL5, BCCIP, RPS3, FTO, PHF6, GTF2F1, EXOSC5, EIF3D, TIA1, YWHAG, TAF15, SMNDC1, SND1, HNRNPU, MTPAP, UPF1, AKAP1, G3BP1, SERBP1, SDAD1, IGF2BP1, SUB1, PCBP1, NSUN2, GRWD1, HNRNPUL1, AQR, NCBP2, EFTUD2, CSTF2T, PUM1, LARP4, DGCR8, AKAP8L, DDX6, KHSRP, DDX24, RO60, PUM2, SRSF1, FXR1, TRA2A, MATR3, RPS11, PABPC4, PUS1, SSB, DROSHA, QKI, SFPQ, SRSF7, STAU2, FXR2, WRN, SLTM, FUBP3, SAFB2, UTP18, LARP7, SF3B1, HNRNPA1, ZNF800, DDX21, UTP3, FASTKD4, PPIL4, METAP2, SF3A3, RBM5, FAM120A, RBM22, CDC40, FASTKD2, WDR3, WDR43, EIF4G2, NONO, DHX30, PRPF8, SF3B4, EWSR1, ZRANB2, DDX55, PPIG, AARS1, TIAL1, SUPV3L1, ZC3H11A, XRN2, RBFOX2, HLTF, NKRF, NIP7, SUGP2, CSTF2, HNRNPL, HNRNPC, EIF3G, BUD13, FKBP4, SAFB, PRPF4, HNRNPK, NIPBL, XPO5, TARDBP, YBX3, POLR2G, ZNF622, FUS, ZC3H8, KHDRBS1, PABPN1, BCLAF1
